Paper: PMC5642612
Gene lists read by software from the paper's tables and supplementary files (Rummagene). Names were converted to human gene symbols, whatever the organism studied; row order is not kept.

Column: oncotarget-08-70982.nxml--Immune_gene_panel_-_NanoString_nCounter_PanCancer_immune_panel
Caption: we assembled a defined set of 924 immune related genes. This curated list (Table **1**)  Custom designed immune gene panel of 924 genes, consisting of IFN-α and IFN-γ pathway genes from GSEA and immune response genes defined by the NanoString nCounter PanCancer immune Pathways PanelCLEC5ACLEC6ACLEC7ACLUCMA1CMKLR1COL3A1COLEC12CR1CR2CREB1CREB5CREBBPCRPCSF1CSF1RCSF2CSF2RBCSF3CSF3RCT45A1CTAG1BCTAGE1CTCFLCTLA4CTSGCTSHCTSL1CTSSCTSWCX3CL1CX3CR1CXCL1CXCL10CXCL11CXCL12CXCL13CXCL14CXCL16CXCL2CXCL3CXCL5CXCL6CXCL9CXCR1IRAK4IRF1IRF2IRF3IRF4IRF5IRF7IRF8IRGMISG15ISG20ITCHITGA1ITGA2ITGA2BITGA4ITGA5ITGA6ITGAEITGALITGAMITGAXITGB1ITGB2ITGB3ITGB4ITKJAK1JAK2JAK3JAM3KIR2DL1KIR2DL3KIR3DL1KIR3DL2KIR3DL3KITKLRB1KLRC1KLRC2KLRD1KLRF1KLRG1KLRK1LAG3STAT2STAT3STAT4STAT5BSTAT6SYCP1SYKSYT17TAB1TAL1TANKTAP1TAP2TAPBPTARPTBK1TBX21TCF7TFE3TFEBTFRCTGFB1TGFB2THBDTHBS1THY1TICAM1TICAM2TIGITTIRAPTLR1TLR10TLR2TLR3TLR4TLR5TLR6TLR7TLR8TLR9TMEFF2TNFTNFAIP3TNFRSF10BTNFRSF10CVEGFAVEGFCXCL2XCR1YTHDF2ZAP70ZNF205
Genes (145): A2M, ABCB1, ABL1, ADA, ADORA2A, AICDA, AIRE, AKT3, ALCAM, AMBP, ANP32B, ANXA1, APOE, APP, ARG1, ARG2, ATF1, ATF2, ATG10, ATG12, ATG16L1, ATG5, ATG7, ATM, AXL, BAGE, BATF, BAX, BCL10, BCL2, BCL2L1, BCL6, BID, BIRC5, BLK, BLNK, BMI1, BST1, BST2, BTK, BTLA, C1QA, C1QB, C1QBP, CXCR2, CXCR3, CXCR4, CXCR5, CXCR6, CYBB, CYFIP2, CYLD, DDX43, DEFB1, DMBT1, DOCK9, DPP4, DUSP4, DUSP6, EBI3, ECSIT, EGR1, EGR2, ELANE, ELK1, ENG, ENTPD1, EOMES, EP300, EPCAM, ETS1, EWSR1, F12, F13A1, F2RL1, FADD, FAS, FCER1A, FCER1G, FCER2, FCGR1A, FCGR2A, FCGR2B, FCGR3A, FEZ1, FLT3, FLT3LG, FN1, JAML, LAIR2, LAMP1, LAMP2, LAMP3, LBP, LCK, LCN2, LCP1, LGALS3, LIF, LILRA1, LILRA4, LILRA5, LILRB1, LILRB2, LILRB3, LRP1, LRRN3, LTA, LTB, LTBR, LTF, LTK, LY86, LY9, LY96, LYN, MAF, MAGEA1, MAGEA12, MAGEA3, MAGEA4, MAGEB2, MAGEC1, MAGEC2, MAP2K1, MAP2K2, MAP2K4, MAP3K1, MAP3K5, MAP3K7, MAP4K2, MAPK1, MAPK11, MAPK14, RIGI, TNFRSF11A, TNFRSF11B, TNFRSF12A, TNFRSF13B, TNFRSF13C, TNFRSF14, TNFRSF17, TNFRSF18, TNFRSF1A, TNFRSF1B

Column: oncotarget-08-70982.nxml--Unnamed_1
Genes (145): C1R, C1S, C2, C3, C3AR1, C4BPA, C5, C6, C7, C8A, C8B, C8G, C9, CAMP, CARD11, CARD9, CASP1, CASP10, CASP3, CASP8, CCL1, CCL11, CCL13, CCL14, CCL15, CCL16, CCL17, CCL18, CCL19, CCL2, CCL20, CCL21, CCL22, CCL23, CCL24, CCL25, CCL26, CCL27, CCL28, CCL3, CCL3L1, CCL4, CCL5, CCL7, CCL8, FOS, FOXJ1, FOXP3, FPR2, FUT5, FUT7, FYN, GAGE1, GATA3, GNLY, GPI, GTF3C1, GZMA, GZMB, GZMH, GZMK, GZMM, HAMP, HAVCR2, HCK, HLA-A, HLA-B, HLA-C, HLA-DMA, HLA-DMB, HLA-DOB, HLA-DPA1, HLA-DPB1, HLA-DQA1, HLA-DQB1, HLA-DRA, HLA-E, HLA-G, HMGB1, HRAS, HSD11B1, ICAM1, ICAM2, ICAM3, ICAM4, ICOS, ICOSLG, IDO1, IFI16, MAPK3, MAPK8, MAPKAPK2, MARCO, MASP1, MASP2, MAVS, MBL2, MCAM, MEF2C, MEFV, MERTK, MFGE8, MICA, MICB, MIF, MME, MNX1, MPPED1, MR1, MRC1, MS4A1, MS4A2, MSR1, MST1R, MUC1, MX1, MYD88, NCAM1, NCF4, NCR1, NEFL, NFATC1, NFATC2, NFATC3, NFATC4, NFKB1, NFKB2, NFKBIA, NLRC5, NLRP3, NOD1, NOD2, NOTCH1, NRP1, PTGDR2, TNFRSF4, TNFRSF8, TNFRSF9, TNFSF10, TNFSF11, TNFSF12, TNFSF13, TNFSF13B, TNFSF14, TNFSF15

Column: oncotarget-08-70982.nxml--Unnamed_2
Genes (145): CCND3, CCR1, CCR2, CCR3, CCR4, CCR5, CCR6, CCR7, CCR9, CCRL2, CD14, CD160, CD163, CD164, CD180, CD19, CD1A, CD1B, CD1C, CD1D, CD1E, CD2, CD200, CD207, CD209, CD22, CD24, CD244, CD247, CD27, CD274, CD276, CD28, CD33, CD34, CD36, CD37, CD38, CD3D, CD3E, CD3G, CD4, CD40, CD40LG, IFI27, IFI35, IFIH1, IFIT1, IFIT2, IFITM1, IFITM2, IFNA1, IFNA17, IFNA2, IFNA7, IFNA8, IFNAR1, IFNAR2, IFNB1, IFNG, IFNGR1, IGF1R, IGF2R, IGLL1, IKBKB, IKBKE, IKBKG, IL10, IL10RA, IL11, IL11RA, IL12A, IL12B, IL12RB1, IL12RB2, IL13, IL13RA1, IL13RA2, IL15, IL15RA, IL16, IL17A, IL17B, IL17F, IL17RA, IL17RB, IL18, IL18R1, IL18RAP, NT5E, NUP107, OAS3, OSM, PASD1, PAX5, PBK, PDCD1, PDCD1LG2, PDGFC, PDGFRB, PECAM1, PIK3CD, PIK3CG, PIN1, PLA2G1B, PLA2G6, PLAU, PLAUR, PMCH, PNMA1, POLR1G, POU2AF1, POU2F2, PPARG, PPBP, PRAME, PRF1, PRG2, PRKCD, PRKCE, PRM1, PSEN1, PSEN2, PSMB10, PSMB7, PSMB8, PSMB9, PSMD7, PTGS2, PTPRC, PVR, PYCARD, RAG1, REL, RELA, TNFSF18, TNFSF4, TNFSF8, TOLLIP, TP53, TPSAB1, TPTE, TRAF2, TRAF3, TRAF6

Column: oncotarget-08-70982.nxml--Unnamed_3
Genes (144): CD44, CD46, CD47, CD48, CD5, CD53, CD55, CD58, CD59, CD6, CD63, CD68, CD7, CD70, CD74, CD79A, CD79B, CD80, CD81, CD83, CD84, CD86, CD8A, CD8B, CD9, CD96, CD99, CDH1, CDH5, CDK1, CDKN1A, CEACAM1, CEACAM6, CEACAM8, CEBPB, CFB, CFD, CFI, CFP, CHIT1, CHUK, CKLF, CLEC4A, CLEC4C, IFNL1, IFNL2, IL19, IL1A, IL1B, IL1R1, IL1R2, IL1RAP, IL1RAPL2, IL1RN, IL2, IL21, IL21R, IL22, IL22RA1, IL22RA2, IL23A, IL23R, IL24, IL25, IL26, IL27, IL2RA, IL2RB, IL2RG, IL3, IL32, IL33R, IL34, IL36R, IL3RA, IL4, IL4R, IL5, IL5RA, IL6, IL6R, IL6ST, IL7, IL7R, IL9, ILF3, INPP5D, IRAK1, IRAK2, RELB, REPS1, RIPK2, ROPN1, RORA, RORC, RPS6, RRAD, RUNX1, RUNX3, S100A12, S100A7, S100A8, S100B, SAA1, SBNO2, SELE, SELL, SELPLG, SEMG1, SERPINB2, SERPING1, SH2B2, SH2D1A, SH2D1B, SIGIRR, SIGLEC1, SLAMF1, SLAMF6, SLAMF7, SLC11A1, SMAD2, SMAD3, SMPD3, SOCS1, SPA17, SPACA3, SPINK5, SPN, SPO11, SPP1, SSX1, SSX4, ST6GAL1, STAT1, TREM1, TREM2, TTK, TXK, TXNIP, TYK2, UBC, ULBP2, USP9Y, VCAM1

Column: oncotarget-08-70982.nxml--Unnamed_4
Genes (142): CLEC5A, CLEC6A, CLEC7A, CLU, CMA1, CMKLR1, COL3A1, COLEC12, CR1, CR2, CREB1, CREB5, CREBBP, CRP, CSF1, CSF1R, CSF2, CSF2RB, CSF3, CSF3R, CT45A1, CTAG1B, CTAGE1, CTCFL, CTLA4, CTSG, CTSH, CTSL, CTSS, CTSW, CX3CL1, CX3CR1, CXCL1, CXCL10, CXCL11, CXCL12, CXCL13, CXCL14, CXCL16, CXCL2, CXCL3, CXCL5, CXCL6, CXCL9, CXCR1, IRAK4, IRF1, IRF2, IRF3, IRF4, IRF5, IRF7, IRF8, IRGM, ISG15, ISG20, ITCH, ITGA1, ITGA2, ITGA2B, ITGA4, ITGA5, ITGA6, ITGAE, ITGAL, ITGAM, ITGAX, ITGB1, ITGB2, ITGB3, ITGB4, ITK, JAK1, JAK2, JAK3, JAM3, KIR2DL1, KIR2DL3, KIR3DL1, KIR3DL2, KIR3DL3, KIT, KLRB1, KLRC1, KLRC2, KLRD1, KLRF1, KLRG1, KLRK1, LAG3, STAT2, STAT3, STAT4, STAT5B, STAT6, SYCP1, SYK, SYT17, TAB1, TAL1, TANK, TAP1, TAP2, TAPBP, TARP, TBK1, TBX21, TCF7, TFE3, TFEB, TFRC, TGFB1, TGFB2, THBD, THBS1, THY1, TICAM1, TICAM2, TIGIT, TIRAP, TLR1, TLR10, TLR2, TLR3, TLR4, TLR5, TLR6, TLR7, TLR8, TLR9, TMEFF2, TNF, TNFAIP3, TNFRSF10B, TNFRSF10C, VEGFA, VEGFC, XCL2, XCR1, YTHDF2, ZAP70, ZNF205
